Paper: PMC3146522
Source: Rummagene, which extracts columns of genes from supplementary tables. Genes are given as human symbols even where the study used another organism, and not in the table's order.

Column: pone.0022983.s001.xls-Gene_up-regulated-Gene_symbol
Caption: genes (ratios ≥2.0) and 24 down-regulated genes (ratios ≤0.5) in KBD cartilage (detailed in **Appendix S1**)  Single gene expression analysis results in KBD vs. control.(XLS)  Click here for additional data file
Genes (56): ABI3BP ACTG1 APAF1 ARL4C BAK1 BAX BCL2 BEX1 BTG1 CASP6 CASP8AP2 CDC37 CHRDL2 COL1A1 COL5A2 DAPK1 ERH EYA2 FAT4 FZD1 FZD10 GALNT1 GAS2L1 GREM1 GSC GSTT2 HAPLN1 HEBP2 HOXB2 IDH2 IGFBP2 IGFBP4 LBH LMCD1 LMO4 MYOF NIPSNAP3A P4HA3 PAPSS2 PDE4B PDE8B PDK3 PERP RCAN1 SCRG1 SERPINE1 SOCS3 STMN2 TGFBI THBS1 TNFAIP6 TNFRSF11B TNFSF14 TUBB2A VEGFA VGLL3

Column: pone.0022983.s001.xls-Gene_down-regulated-Gene_symbol
Genes (24): BMF BMPER CBR3 CTSC CTSK FABP4 FBLN1 FOXN3 FZD8 HIPK2 HOXC10 HTRA3 IL4I1 MPPED2 POSTN RASD1 RGS10 RGS5 ROM1 SPEG SYNPO2L TACC1 TNXB ZKSCAN1
